Paper: PMC12268640
Source: Rummagene, which extracts columns of genes from supplementary tables. Genes are given as human symbols even where the study used another organism, and not in the table's order.

Column: main.nxml-Table_1-Unnamed_0
Genes (13): IDO1 PDCD1LG2 B2M JAK2 MYD88 IRF9 STAT2 STAT3 IFITM3 IRF1 CD74 KLF4 IFIT1
